Paper: PMC11176344
Gene lists read by software from the paper's tables and supplementary files (Rummagene). Names were converted to human gene symbols, whatever the organism studied; row order is not kept.

Column: 41439_2024_Article_281.nxml-Table_2-Gene_name; 41439_2024_281_MOESM1_ESM.xlsx-Sheet1-Supplementary_table_1_List_of_selected_52_loci_along_with_repeat_status_in_control_samples_unstable_loci_marked_in_bold_and_Primer_details
Genes (50): FOXP2 UMAD1 LARP6 NPPB FAM193B PDCD1 MAP3K4 PCDH19 USF3 MEF2A MED15 S100A16 MAGI1 ANKUB1 E2F4 MPRIP RBM39 EP400 RPL14 MAB21L1 HDAC2 ZNF384 CAPN6 NCOR2 TREML2 IRF2BPL POU6F2 TMEM132A JPH3 UBE2B RAI1 EIF4G3 CASK GIPC1 PDS5A RAPH1 BACH2 CBL GSPT1 MAML3 KANSL1L ERF GLS CNKSR2 PIM1 BCL6B BMPR2 CIZ1 VEZF1 MLLT3

Column: 41439_2024_Article_281.nxml-Table_3-Gene
Genes (17): ERF CNKSR2 MAB21L1 NCOR2 MAML3 MEF2A ANKUB1 UMAD1 RAI1 USF3 GIPC1 JPH3 EP400 MED15 MLLT3 RPL14 GLS

Column: 41439_2024_Article_281.nxml-Table_4-GENE
Genes (14): MAML3 UMAD1 JPH3 ANKUB1 EP400 GIPC1 RAI1 ERF NCOR2 USF3 MEF2A GLS MED15 MAB21L1
